Paper: PMC7196916
Source: Rummagene, which extracts columns of genes from supplementary tables. Genes are given as human symbols even where the study used another organism, and not in the table's order.

Column: EMBJ-39-e102209-s003.xlsx-Sheet1-Unnamed_0
Caption: between viral replication and oxidative stress, we conducted RNA‐Seq (Figs 1 and EV2A, and **Table EV1**)  Table EV1  Click here for additional data file
Genes (182): NFE2L1, HSPA1A, PRDX1, MAP3K5, EP300, SELENON, ANKRD2, STAU1, RHOB, CDK1, SIRT2, MGMT, BCL2, MPO, EZH2, CHD6, IL18RAP, NR4A2, AQP1, KDM6B, CDK2, PRKD1, PRDX2, SIRT1, FOXO3, RELA, GSK3B, CRYGD, SIN3A, PDGFD, IL6, OXR1, ATP13A2, ALDH3B1, EPAS1, TP53INP1, TXNDC8, HDAC2, PINK1, MDM2, CYP1B1, FABP1, AKR1C3, PRKAA1, HIF1A, ETV5, PRDX5, NET1, ENDOG, TNFAIP3, DNM2, OSER1, G6PD, GUCY1B1, STK24, GLRX2, ABL1, MGST1, TRAF2, ZC3H12A, RAD52, RPS3, PCGF2, SETX, SNCA, PDGFRA, F3, HSPA1B, SLC25A24, NQO1, MMP3, PPARGC1A, SOD2, TXNDC2, SLC11A2, DPEP1, PDK2, HNRNPD, DIABLO, CBX8, AGER, PLA2R1, VRK2, PENK, GPX5, HMOX1, KLF6, PRKRA, CCNA2, AIF1, XBP1, LONP1, NFE2L2, PDCD10, AKR1B1, NEFH, FER, HDAC6, DHRS2, ROMO1, ZNF277, GPX1, CCS, ECT2, PARP1, STK25, PNPT1, PRODH, ANXA1, SOD3, APOA4, AIFM1, MTR, ARNT, MAPT, CPEB2, TPO, PRDX3, ADNP2, ZNF622, IL18BP, ETS1, TRPC6, PTPRK, TP53, PLEKHA1, HTRA2, FAS, PAX2, STAT6, KLF4, WNT16, PDK1, ARG1, SLC8A1, FOXO1, RBM11, SPHK1, ATF4, PPIF, FOS, ZNF580, TXN2, PPARGC1B, ARL6IP5, JAK2, PPP5C, MPV17, BNIP3, BMP4, PKD2, IMPACT, PML, ATP7A, PYCR1, KLF2, BMAL1, FXN, MT3, PYCR2, ATP2A2, GJB2, KCNC2, ADPRS, NOS3, KAT2B, MELK, PXN, PRKCD, CD36, TXNL1, VKORC1L1, APEX1, SRC, TPM1, CCL5, TMEM161A, SOD1, MAPK7, NGFR, LRRK2, PARK7

Column: EMBJ-39-e102209-s005.xlsx-Sheet1-Unnamed_0
Caption: our analysis to iron import regulation. Both in vitro (Fig 3B and C, and **Table EV3**)  Table EV3  Click here for additional data file
Genes (11): STEAP3, STEAP1B, HFE, PICALM, SLC11A2, TF, STEAP1, TFR2, STEAP4, STEAP2, TFRC

Column: EMBJ-39-e102209-s004.xlsx-Sheet1-Unnamed_0
Caption: the expression of a pathway comprising the main iron homeostasis genes (Fig EV4B–E and **Table EV2**)  Table EV2  Click here for additional data file
Genes (41): LTF, HMOX1, TMPRSS6, SLC11A1, HEPH, SCARA5, ABCB6, FXN, ISCU, FTL, FTH1, GDF2, SRI, HFE, HPX, SLC11A2, CYBRD1, SLC46A1, HJV, CP, ABCG2, FLVCR1, HIF1A, ABCB7, SOD1, SMAD4, SLC22A17, TTC7A, ALAS2, IREB2, TFRC, NUBP1, MYC, HMOX2, ACO1, SLC40A1, HAMP, TFR2, BMP6, NDFIP1, TF

Column: EMBJ-39-e102209-s007.xlsx-Sheet1-Unnamed_0
Caption: the different stages of the infection (Fig 4A and B, Appendix Fig S1D and **Table EV5**)  Table EV5  Click here for additional data file
Genes (17): SIRT1, SP100, TP53, CREBBP, PAX3, FAS, TNFRSF1B, TNF, FASLG, RARA, SUMO1, TNFRSF1A, HRAS, DAXX, RB1, PML, PRAM1
